Paper: PMC6109344
Source: Rummagene, which extracts columns of genes from supplementary tables. Genes are given as human symbols even where the study used another organism, and not in the table's order.

Column: 12879_2018_Article_3348.nxml--Reaction_vs_No_Reaction
Caption: (Thermo Fisher Scientific) and the total RNA concentration was determined in optical density spectrophotometer (**2**)  Normalized gene expression values of whole blood leukocytes samples of leprosy patients with reactions (n = 94) and leprosy patients without reactions (n = 57)GeneCCL2PARKALOX5TLR7LRRK2IFNBTLR10IL18TLR3CLEC5ARR vs No ReactionOAS1IL15ENL vs No ReactionENL vs RR
Genes (11): LRRK2, TLR10, CCL2, CLEC5A, IFNB1, OAS1, ALOX5, IL18, IL15, TLR3, TLR7
